Source: Rummagene, which extracts columns of genes from supplementary tables. Genes are given as human symbols even where the study used another organism, and not in the table's order.

Genes (16): RIPK1, TRAF6, TP53, NOTCH2, CD79A, NFKBIA, CYLD, RIPK2, NOTCH1, CD79B, CARD11, BCL10, TNFAIP3, MYD88, MALT1, TRAF3
Column: oncotarget-07-62627.nxml--Gene
Caption: The **2**  Genes included in the sequence analysisBCL10BIRC3 (API2)CARD11CD79ACD79BCYLDFAS (TNFRSF6)IKBKG (NEMO)KMT2D (MLL2)MALT1MAP3K7 (TAK1)MAP3K14 (NIK)MYD88NFKBIANOTCH1NOTCH2RIPK1RIPK2TNFAIP3TNIP1 (ABIN1)TNIP2 (ABIN2)TP53TRAF3TRAF6

Genes (23): CD79B, IKBKG, MYD88, CD79A, TRAF6, BCL10, MALT1, RIPK1, NOTCH2, TRAF3, CYLD, FAS, TNIP2, NOTCH1, MAP3K14, BIRC3, TNFSF13B, NFKBIA, CARD11, TNFAIP3, MAP3K7, TNIP1, TP53
Column: oncotarget-07-62627-s003.xlsx-Table_S5-Gene_Symbol
Caption: of 1255 amplicons were used (Life Technologies, Darmstadt, Germany). Primer sequences are given in **Supplementary Table S5**

Genes (14): CARD11, MYD88, TNIP1, TRAF6, NOTCH1, BIRC3, TNFAIP3, NFKBIA, TP53, CYLD, CD79B, BCL10, MAP3K7, NOTCH2
Column: oncotarget-07-62627-s002.xlsx-Table_S1-Gene_Symbol
Caption: the 24 genes analyzed, and only such non-synonymous mutations are considered in the following (**Supplementary Table S1**)

Genes (15): TRAF6, BIRC3, MAP3K7, MYD88, TNFAIP3, CD79B, BCL10, NFKBIA, CYLD, MAP3K14, CARD11, TP53, NOTCH1, NOTCH2, TNIP1
Column: oncotarget-07-62627-s002.xlsx-Table_S1-Gene_Symbol_1
Caption: the 24 genes analyzed, and only such non-synonymous mutations are considered in the following (**Supplementary Table S1**)

Paper: PMC5308752
